Paper: PMC12431877
Gene lists read by software from the paper's tables and supplementary files (Rummagene). Names were converted to human gene symbols, whatever the organism studied; row order is not kept.

Column: 277_2025_6393_MOESM1_ESM.docx-0-ABL1
Genes (10): BIRC3, CDKN1B, DNM2, FAT1, IDH2, MAPK1, PAX5, RAD21, SF3B1, WT1

Column: 277_2025_6393_MOESM1_ESM.docx-0-ACD
Genes (11): BRAF, CDKN2A, DNMT3A, FBXW7, IKZF1, KMT2D, PDS5B, RB1, SH2B3, TERT, XPO1

Column: 277_2025_6393_MOESM1_ESM.docx-0-ANKRD26
Genes (10): CALR, CEBPA, FGFR3, IL7R, MPL, PHF6, RBBP6, SMC1A, TET2, ZMYM3

Column: 277_2025_6393_MOESM1_ESM.docx-0-ARID1A
Genes (11): CARD11, CREBBP, ECT2L, FLT3, JAK1, MYC, PIGA, RELN, SMC3, TNFAIP3, ZRSR2

Column: 277_2025_6393_MOESM1_ESM.docx-0-ASXL1
Genes (10): CBL, CSF3R, EED, GATA1, JAK2, MYD88, PLCG1, RHOA, SRP72, TP53

Column: 277_2025_6393_MOESM1_ESM.docx-0-ATG2B
Genes (10): CCND1, CUX1, EP300, GATA2, JAK3, NF1, PRKCB, RUNX1, SRSF2, TPMT

Column: 277_2025_6393_MOESM1_ESM.docx-0-ATM
Genes (9): CCND3, CXCR4, ETNK1, GATA3, NOTCH1, PRPF40B, SETBP1, STAG2, TRAF3

Column: 277_2025_6393_MOESM1_ESM.docx-0-B2M
Genes (10): CCR4, DDX3X, EZH2, HNRNPK, KIT, NOTCH2, PRPS1, SETD2, STAT3, U2AF1

Column: 277_2025_6393_MOESM1_ESM.docx-0-BCOR
Genes (10): CD79B, DDX41, ID3, KMT2A, NPM1, PTEN, SF1, SUZ12, TENT5C, U2AF2

Column: 277_2025_6393_MOESM1_ESM.docx-0-BCORL1
Genes (10): BRINP3, CDC25C, DIS3, ETV6, IDH1, KRAS, NRAS, NSD2, PTPN11, SF3A1
